Paper: PMC9957077
Source: Rummagene, which extracts columns of genes from supplementary tables. Genes are given as human symbols even where the study used another organism, and not in the table's order.

Column: ijerph-20-02843.nxml--Unnamed_0
Caption: interleukin-8 (IL-8), granulocyte-colony stimulating factor (G-CSF), interferon-γ (IFN-γ), and tumor necrosis factor-α (TNF-α) levels; **Table 4**  Results of the serum cytokine profilesIL-1bIL-2IL-4IL-5IL-6IL-7IL-8IL-10IL-12IL-13IL-17G-CSFGM-CSFIFN-γMCP-1MIP-1βTNF-α
Genes (9): IL5, CCL2, IL7, IL4, IL10, IL17A, IL2, IL6, IL13
